Paper: PMC5595679
Gene lists read by software from the paper's tables and supplementary files (Rummagene). Names were converted to human gene symbols, whatever the organism studied; row order is not kept.

Column: ACEL-16-1195-s001.docx-1-Gene_Symbol
Caption: to estimate the proportion of cells at different stages of neurogenesis (Fig. 1, Table **S2**)  Table S1. Case demographics for qRT‐PCR and IF analysis. Table S2. TaqMan probes used in qRT‐PCR analysis  Click here for additional data file
Genes (8): EOMES, TBP, MKI67, GFAP, DCX, IPO8, UBC, S100B
